Gene lists read by software from the paper's tables and supplementary files (Rummagene). Names were converted to human gene symbols, whatever the organism studied; row order is not kept.

Genes (473): SGMS2, PDPN, RNF145, RAB39A, LILRA6, ZNF608, CYTIP, FGD4, PRKCD, AFF2, DLK1, RAB3D, ACP3, NKX2-3, AGPAT3, VDR, GPR132, MFAP4, SEL1L2, HDC, CASP1, SH3BP5, PGBD5, RTN1, MVP, PELI1, IRX5, CREB5, HOXB4, ARPP21, HOXA2, DUSP7, MYOF, PIK3R5, PTPRN2, BLID, LRRC25, EHBP1L1, GPER1, NCF2, LSP1, BCL2A1, ARL11, RENBP, PLXNC1, CD300C, CXCL16, CDK14, SLC8A1, SORCS2, CTH, SPINK2, MEIS1, ST8SIA4, PELI3, SRGAP2C, CX3CR1, LILRB3, HLA-DRA, CILP2, PKIB, AKAP7, LILRA5, CLEC5A, ZNF385C, TWIST1, BASP1, LIPA, CPNE3, CHST7, ZNF711, HSPA6, PPM1J, MEGF6, SVOPL, GZMB, RGS19, GXYLT2, ADAMTS15, CES4A, SH3BGRL3, PALM, FLOT1, GALM, ZBTB38, KLRF1, SPRY2, PLD2, DOK2, AIM2, ZNF273, AIFM2, MX1, MICAL1, LTB4R, TIMP4, CLEC11A, ZNF529, HOXB2, TNFRSF17, LOXL4, PURG, PBX3, DKK2, MEFV, SEL1L3, RBP7, FGR, IFIT1, CDH26, GRTP1, DNM1, CCND2, ZBTB16, CTTNBP2NL, HSPA4L, NTNG2, FZD2, RASGEF1B, THBS1, TCIRG1, EPSTI1, IL1R2, MX2, SLC25A29, OLFML2A, CPM, DAPP1, HLA-DPB1, MPO, PAQR8, CERCAM, UNC93B1, IFNGR1, TRIM6, SLC11A1, ZNF107, OPLAH, MS4A4A, RHBDF2, GPR34, S100A6, FGD2, IL12RB1, NUCB2, OGDHL, GYPC, TOMM40L, ABCA6, ABI3, ITPKA, DHRS9, CPA3, OASL, PLA2G4A, SLC22A1, EPB41L2, HGF, RHOBTB2, NUDT16, DPY19L2, CCL23, UNC119, TEX30, SBF2, CRIP3, SOD2, TRPS1, SAMD11, OAS1, PCBP3, SOX4, LILRB4, CD163, ECHDC3, PPM1M, HTR7, ASB2, TNNT1, SERPING1, ZNF439, CPNE8, SLC30A1, CRIP1, GSAP, HCLS1, TLR6, CARD16, RAB7B, IL31RA, MYO1B, SELPLG, GPR35, PTK2, SAMHD1, LDLRAD3, SLC43A2, CLCN5, NINJ1, ITGAM, CTSV, HLA-DQA1, CPED1, HOXB6, NOG, IGF2R, SIX3, MNDA, MPP7, ANXA4, TNNI2, GPR18, LILRB2, MICAL2, LAMC3, SLC9A9, SLA, HOXB7, CXCL10, ITGA7, SRSF12, SERPINI2, PLEC, CD300LF, RGS10, IL1RN, ZCCHC18, ADCY7, IGF1R, ADAMDEC1, WASF1, RNF144B, ITGAX, AUTS2, AHR, CUEDC1, C1orf54, PREX1, DLL3, SLC28A3, HLA-DQB1, COXFA4L3, HMOX1, TBC1D12, CXCR2, PTGFR, KIT, KCNK12, ARHGAP31, LILRA1, GZMK, CD300A, PPBP, LPCAT1, SORT1, MCOLN2, KDM5B, HLA-DMA, ITGB2, STAR, CERS4, HNMT, TMEM170B, ST14, CD52, AP1S3, CDCA7L, HIP1, PDLIM2, MMP2, NDFIP1, CLEC7A, IGLL1, ARHGAP30, MAPK7, HOXA10, HLA-DMB, ALS2, ANKRD27, JAKMIP1, PACSIN1, PPP1R18, CYTL1, LILRB1, PF4, BST2, OAS2, CLEC2B, SECTM1, MYO7A, ITM2A, PHACTR3, MANSC1, ANXA5, RGS9BP, DOC2A, AFAP1, LGALS2, PLXNB2, HOXA1, ACSM3, KIAA1549, FXYD6, HTR1F, RTN4R, OLFML3, CYTH4, CCNJL, FFAR2, SLC25A24, ANKRD55, CD74, CYRIA, TM7SF3, CYP2E1, HLA-DPA1, RMDN2, COL2A1, HLX, CDC42EP3, DNMT3B, PEA15, HOXA5, PPM1H, ASPHD2, GCHFR, HAVCR2, ACOT9, ZNF493, IRAK1BP1, EHD4, UMODL1, PMM1, TNFSF13, CEBPB, LGALSL, LGALS1, LST1, STOX2, CASP6, GNGT2, ID1, PRKAR2B, IL4I1, ANKRD18A, SERPINB6, MEF2C, TRPM4, SCIMP, KIAA0513, HCK, TNFRSF18, CBR1, RBFOX3, KMO, TNFAIP2, P2RY12, UBXN11, PLXNB1, KCNQ5, SLC27A2, SLC12A8, SH3TC1, NEDD9, KCNJ2, LYST, POLD4, HOXA3, CDK6, KIF26A, SIRPB2, KCNQ1, ZNF114, CD300LB, FGF13, KYNU, KCNE1, VNN2, SRGAP1, TFEB, TNFRSF1B, SLC24A3, KIF16B, VNN1, HOXA7, HDAC9, STX11, EPB41L3, COTL1, CALCRL, OSM, HOXB3, MFSD2A, SMIM24, UPP1, LFNG, HHIP, MAFB, B3GNT8, CIITA, PTPN14, CBX2, FUCA1, GLIS3, MOK, PRDX4, PLD4, CLIP4, CADM1, RASGRP4, SRGAP2, TMEM144, ARHGAP6, ARHGAP4, KCTD12, NANOS1, RTP4, LEP, MYBL1, TTYH3, PPARD, GPC2, LTK, SDSL, CD180, WDR49, IFIT2, VENTX, ITPR2, RAB29, ITGAL, CTSD, TMT1B, LILRA4, SPOCK1, RAB31, FNIP2, RHOBTB3, TAFA5, TNS3, SYT17, HOXA4, ZBP1, CCDC88B, BIN2, ZNF385A, ITGB7, NRP1, MSR1, PECAM1, HTATIP2, PPFIA4, PAK1, JUP, EPS8, KCNMB1, SPATS2L, TMIGD2, SLC15A3, SH2B3, S100A4, TNFSF15, ZNF532, THSD7A, VCL, TRH, IRX1, MRC1, NEXN, METRNL, NRGN, BAG3, AOAH
Column: Table2.XLSX-Sheet1-id
Caption: Click here for additional data file

Genes (59): TNFSF10, TNFSF8, TNF, TNFSF11, TNFRSF4, PDCD1, TNFSF13, FAS, TNFRSF6B, TNFRSF10D, HHLA2, CD80, TNFSF13B, TNFRSF9, VTCN1, LTB, EDA2R, TNFRSF13B, TNFRSF11B, TNFSF12, TMIGD2, TNFRSF10A, CD86, CTLA4, EDAR, TNFRSF1B, TNFRSF18, TNFRSF19, FASLG, TNFRSF13C, TNFSF14, RELT, LTBR, CD274, TNFSF4, CD27, TNFRSF12A, TNFSF15, NGFR, ICOS, TNFRSF25, TNFRSF11A, TNFSF18, LTA, TNFRSF14, ICOSLG, TNFRSF17, CD276, EDA, TNFRSF1A, TNFRSF8, CD70, CD40LG, PDCD1LG2, TNFRSF21, CD28, TNFRSF10C, CD40, TNFRSF10B
Column: Table1.XLSX-Sheet1-Gene
Caption: Click here for additional data file

Genes (15): DNMT3B, TNNT1, SORCS2, IL1R2, ANKRD55, DOC2A, DPY19L2, SERPINI2, LGALS1, GPR18, SIRPB2, GZMB, ST8SIA4, AOAH, CBR1
Column: Table3.XLSX-Sheet1-id
Caption: Click here for additional data file

Paper: PMC9437340
